Paper: PMC11287949 (part 3 of 3)
Gene lists read by software from the paper's tables and supplementary files (Rummagene). Names were converted to human gene symbols, whatever the organism studied; row order is not kept.

Column: 12915_2024_1959_MOESM12_ESM.pdf-0-B4GALT2
Genes (25): PFKP RPL13A RPL11 HK1 RPL10A RPL22 RPS3A RPL32 RPL10 RPL23A MRPL14 G6PC3 RPL22L1 GLA PFKL GALE RPS6 RPL8 RPL4 MRPS11 UGP2 RPL37A RPS20 MRPL28 HK2

Column: 12915_2024_1959_MOESM12_ESM.pdf-1-RPL13A
Genes (32): RPL32 RPL30 MRPS18A RPS20 RSL24D1 RPL27 RPL10A RPS13 RPL8 RPS3A RPLP1 MRPL14 RPL18A MRPS18C RPL22L1 RPL11 MRPS11 RPL10 MRPL28 MRPL15 RPL36A RPS6 RPL23A RPS21 RPS3 RPS27L RPL24 RPL22 RPL27A RPL37A RPL31 RPL4

Column: 12915_2024_1959_MOESM13_ESM.xlsx-Table_S3-Unnamed_2
Genes (288): PISD GSTP1 LLPH SENP1 BST2 VPS29 RTN3 NUCB1 MTPAP ERMP1 UGDH NKTR ARAP1 RAI14 SF3B6 SLC33A1 DHX30 RCN3 UBE2Z EMC3 RAD50 MTFR1 STAU1 CAND1 THOC3 CWC22 DYSF OGT CD151 HACD2 LIMS2 YIPF5 CTCF FHL2 PAWR AGK GNPAT DDX31 CUL1 PSMG1 NAA15 HDHD5 NQO1 TRIO CDK7 CBX6 ALG6 XPO5 WDR74 KALRN ZBTB17 PDE12 RING1 MIF RPA1 RPA2 CHID1 MCAT PGAM1 REPIN1 MSH3 RAB12 TSPO POLR2A MCU SYS1 ATXN2 SPAG1 BUD13 MIPEP PCCB SRP19 APBB2 SCAF4 RBPJ LAMB1 MASTL HUWE1 NUCB2 MYL9 SYNC CWC25 SKIC3 ATP5MG AAR2 XIRP1 NFXL1 TEAD1 NFIC KRR1 STAT1 SLFN5 TONSL PHAX PDPR PPIL1 RCC1L SIN3A RAB24 BRD2 AHCTF1 PARN RAB6B EIF3M NT5C3A ETFA NEDD8 MAVS BCAP29 ABCD2 KIF4A AGO2 PTPN2 RNF5 RIGI USP9X JUN IFIH1 DMD HLTF UAP1 DHX37 CCNG1 YIF1A APC DAB2 FUBP3 PHF10 MYH14 DNPEP NLE1 MFN2 MED12 CDKN2A MGA YJU2 HBS1L PTTG1 ECSIT KDM2A MYO5A PSME3 CBLL1 CAV2 CDK12 ABCD3 CHERP PALLD PIAS2 GSTO1 AP2A2 COL4A2 POLR2G RRAGC DAD1 FANCI EDC4 EBP PRDX5 CNOT1 NCALD ALDOC UNC5B CENPU BPTF CPSF3 WDR33 GTSE1 RRM1 TIMM29 REXO4 PIAS1 DDX50 POGZ KANK2 DIP2B POLR1F PDP1 MIGA1 TNKS GLRX3 DDX49 CUL4B KCMF1 DDR2 YIF1B YIPF4 LOXL2 RPF2 AXL TPCN1 TAF2 SUGP2 RBMS3 RAD18 ESYT2 STAT3 G3BP1 PRCC RUNX3 SKP1 NDUFAF1 CTBP2 ZMYM3 ITGAM FYCO1 DHX36 SYNE2 EOGT SUZ12 CHTOP G3BP2 TRAPPC14 PPOX DHX16 RHEB RPP30 BLM DRG1 TAMM41 FMNL2 EED PNISR DNM2 ZFP91 BCAP31 WDR75 RIF1 IPO7 RSRC2 MYO1E ERCC2 EEA1 NRDC ROBO1 TAF5 CENPF RND3 EGR4 MGAT1 NBN WNK1 INTS7 TIMM23 CMTR1 ITGAL SPIN1 DDX56 MTCL1 MGST3 JUNB PAFAH1B1 MINK1 PHF6 URB2 SAFB2 CDCP1 UTP15 ITCH PUM3 HPCA PNKP MOV10 ZC3H4 STIM1 HGS KDSR DDX55 MARK2 LARP4 POP4 DHX29 MOGS RBM28 PPIL4 UTP20 CARM1 BAZ1A CLCN7 MED31 POLR2C TMF1 CHD2 SGPP1 ALYREF SLU7 SRC PTPRF

Column: 12915_2024_1959_MOESM13_ESM.xlsx-Table_S3-Unnamed_3
Genes (495): SHCBP1 DIP2B SQLE BRD2 ANKLE2 MGAT1 RAB24 RNMT AKR1B1 PGAM1 KANK2 C6orf47 PCCB ORMDL3 RETREG3 RAB3GAP1 ESYT2 DPY19L1 RAB12 LPCAT3 TMEM209 GPR180 MTIF2 MIDEAS CNOT12 CORO1B PRKAR2A DNM3 RBM28 GLRX3 YIF1A SLFN5 CARM1 NQO1 PIAS1 EED NUDCD1 CTBP2 DAD1 WDR75 PHAX WNK1 ATP6V1H YARS2 EIF5B MRPL37 UTP20 RCC1L RRAGC CENPF PDPR ERLEC1 DNPEP TFIP11 MOV10 POP4 ATP5MK MRPL24 LEPROT RING1 FANCI ETFA RTN3 NFXL1 NARS1 POLR1A NFIC BTN2A1 SNAPC1 RBPJ PRRC2A DDX49 CHD2 THOC3 PRPF38B PSEN2 POLR2E MRPL15 TMEM11 VPS29 BCAP31 POLA1 PTPN2 ACOT13 PDLIM4 MYL9 SKIC3 YTHDF3 PSMD14 WDR74 PPP1R8 CPSF3 PARN EEA1 GTF2H1 HPCAL1 RAB3GAP2 SYNE2 CTCF ARAP1 ACAD11 YIPF4 UNC5B VPS26B SLC4A7 PRCC RETSAT MRPL1 FYCO1 RNF113A VKORC1L1 RAD18 MED12 ERCC2 SKP1 PNISR PNPLA6 SUGP2 PTDSS2 JUP MRPS35 NCAPH TRIO LARP4 SMARCAD1 KCMF1 CDK11B BST2 PDE12 SF3B6 PTTG1IP HDHD5 YES1 APOBEC3D MRPL4 KDM2A OGT SSB GRPEL1 SRP19 NUP188 ALDH9A1 RSRC2 JUN TMF1 TIMM23 NCKAP1 GPATCH8 POLD1 PALLD TOMM70 SPTLC2 HGS NLE1 NAA15 FANCD2 CBX6 SRC SLC35A1 MAVS MAGED1 APC CUL4B STAT1 ECSIT POM121 CUL1 ARHGEF33 TNKS PSMB3 TK1 NDUFS8 BAZ1A DNM2 TEAD1 MIGA1 SPIN1 TAF5 EOGT EIF2AK2 RNF5 PNKP INTS1 EIF3M CALCOCO2 DHX30 CORO1A PHF10 FMNL2 APBB2 BPTF DAB2 SYS1 SNU13 VKORC1 BSG ZNF532 PPFIA1 MRPL3 GTSE1 DNAJC8 PPIL1 DHX37 NBN DNAJC13 CNOT1 KRT14 TPCN1 TSPO G3BP1 PSMB5 RNF169 TM9SF1 PRMT5 ALG6 CDKN2A HBS1L PAFAH1B1 NDUFA13 NRDC RPS5 MARK2 AFDN RPF2 ALDOC ATXN2 MINK1 LLPH FAM91A1 PTPRF CMTR1 RUNX3 ZC3H4 GBE1 KRR1 GTF3C1 CDCP1 FKBP1A WDR33 ATP13A3 SRGAP1 ABRAXAS2 LAMB1 LOXL2 CCNG1 OSBPL10 STAU1 SIN3A EBP TMEM126B TIMM29 URB2 HNRNPA1L2 NKTR TAMM41 TYMS UGCG CD151 DNAJB1 CWC22 MAPRE1 MAD1L1 ZFP91 AGO2 LIMS2 ATL1 PUM3 CHID1 MRPS5 POLR2G IRF2BP2 ALYREF JMJD1C STEEP1 TIMM23B POM121C RND3 ATAD3B ZC3H13 USP32 YJU2 HSD11B1 DNAJC7 POGZ GSR DHX29 UAP1 RAI14 DDX56 MYH14 KDSR AKAP17A CHTOP YIF1B NDUFA11 SLC33A1 KRT5 STIM1 PPOX JUNB DHX16 CTNNA1 AHCTF1 KIF20A RHEB PHF6 MSH3 IRF2BP1 FHL2 MYO5A GTF3C3 MCU TMEM41B POLR1F SGPP1 TNFRSF10B XPO5 PDP1 G3BP2 NCALD TMBIM6 KALRN SCAF4 DDX55 GSTO1 CYB5R1 DHX36 APOBEC3C NUCB1 ARHGEF2 RIGI ZMYM3 PRDX5 LOXHD1 PSMB8 ARHGEF1 RIF1 PPIL4 MME MICALL1 NIBAN1 MFN2 MIPEP MAP2K3 SREK1IP1 RRM2 AAR2 DYNC1LI1 IPO7 RBMS3 TRIP13 GGCX CAPRIN1 PSEN1 TPI1 LCLAT1 NEDD8 ROBO1 ATP6V1B2 POLR2C ACAA2 NDUFAF1 CDK12 DDX31 ARPC1B XIRP1 TMEM258 TAF2 DDX50 PPA1 GSTP1 GNPAT CBLL1 EDC4 CAPN2 MTPAP SLC39A1 MOGS METAP1 CAV2 ZNF512 FUBP3 SEC23IP PIP4P1 MYO1E TRIM25 SAFB2 AASDHPPT SENP1 COL5A2 B4GALNT1 IFIH1 CHERP KIF4A URB1 PGD GREB1L PISD HLTF TONSL REXO4 PDHX CDK11A NUP210 CWC25 SMURF2 EIF4H PIAS2 POLR1B LSM14B TXNDC12 YIPF5 CPD SLU7 SFSWAP BLM SLC35E1 ZMYND8 USP9X AP2A2 ELAC2 POLR2A UTP15 ABCD3 ATP5MG BRI3BP STAT3 ABHD10 STXBP3 PIK3C2A BCAP29 MTCL1 KPNA3 DCAF13 ATIC PC PBXIP1 ITCH PAWR DYSF NUCB2 UBE2Z SEPTIN10 RRM1 SLC4A1AP SPRYD7 MARCHF5 RPP30 ZNF787 ZNF592 MGST3 UGDH MIF HPCA MAN2A1 MASTL DNAJA2 SLFN11 SUZ12 ABCC1 ZNF687 RAD50 DMD CTNNA2 SLC25A20 PSMB4 ERMP1 HACD2 CAND1 CDK7 DDR2 PSMG1 EXOSC6 HUWE1 FASTKD2 RCN3 NT5DC3 MTFR1 DRG1 HNRNPLL AXL RAB6B PSME3 PROSER2 INTS7 CHLSN CLCN7 EMC3 TNS3 PPP6C BUD13 KDELR2 AGK PFKL TOR1AIP2

Column: 12915_2024_1959_MOESM13_ESM.xlsx-Table_S10-Table_S10_The_qRT-PCR_results_of_detected_genes_in_HTR8_SVneo_cells
Genes (5): EGLN3 IL6R JUNB GAPDH ENO3
